Source: Rummagene, which extracts columns of genes from supplementary tables. Genes are given as human symbols even where the study used another organism, and not in the table's order.

Genes (10): BTG1, EBF1, HBS1L, IKZF1, MEF2C, MYB, PAX5, RB1, SLX4IP, VPREB1
Column: BLOOD_BLD-2023-021752-mmc1.pdf-2-Unnamed_0

Genes (1241): A2M, AADAT, AASS, ABCA4, ABCA6, ABCA9, ABCB1, ABCB4, ABCD2, ABLIM2, ACKR2, ACKR3, ACOT11, ACR, ACTA2, ACVR2B, ADAM22, ADAMTS1, ADAMTS12, ADAMTS14, ADAMTS17, ADAMTS6, ADAMTS7, ADARB2, AEBP1, AFAP1, AFAP1L1, AFF3, AGAP1, AGAP2, AGAP3, AGFG2, AGPAT4, AIFM3, AK5, AKNAD1, AKR1B1, AKR1C3, AKR1E2, AKT3, ALDH1B1, ALDH2, ALDH8A1, AMIGO1, AMIGO2, AMZ1, ANGPTL1, ANGPTL2, ANK2, ANKRD28, ANKRD50, ANKS6, ANPEP, ANXA1, AOAH, AP1M2, APBB1, APBB2, APCDD1, APOBR, APP, ARHGAP29, ARHGAP32, ARHGEF10L, ARHGEF11, ARHGEF16, ARHGEF3, ARHGEF4, ARID3B, ARID3C, ARID5A, ARID5B, ARK2C, ARL4D, ARNT2, ARPP21, ARVCF, ASAH2B, ASAP3, ASB18, ASB4, ASB9, ASPH, ASTN1, ASTN2, ATP1B1, ATP6V1C2, ATP7B, ATP8B4, ATP9A, ATRNL1, ATXN1, AUTS2, AXIN2, B3GALNT1, B3GNT5, B3GNT7, B4GALT5, B4GALT6, BAALC, BACH2, BATF3, BCAR3, BCAS4, BCL2A1, BCL2L14, BDKRB2, BEND7, BGN, BIK, BIN2, BMF, BMP2, BMP2K, BMP4, BMPR1B, BOC, BTBD6, BTNL9, C11orf21, C12orf42, C14orf132, C18orf63, C19orf81, C1QTNF4, C1orf210, C1orf226, C21orf91, C2CD2, C2CD4A, C2orf81, C3orf70, CA13, CA3, CA7, CACHD1, CACNA1D, CACNA1I, CACNA2D4, CADM2, CALML6, CALN1, CAMK2D, CAMK2N1, CAMSAP2, CAP2, CAPN13, CAPSL, CASP10, CATSPER1, CATSPERB, CAV2, CBLC, CCDC141, CCDC170, CCDC171, CCDC181, CCDC182, CCDC73, CCDC74A, CCIN, CCL2, CCNA1, CCNI2, CCNO, CCR2, CCR6, CCR7, CCRL2, CD163, CD19, CD22, CD244, CD248, CD300C, CD300LB, CD300LF, CD33, CD38, CD4, CD72, CD80, CD84, CD9, CD96, CDC14B, CDCP1, CDH13, CDH2, CDHR3, CDIP1, CDK14, CDKL5, CDKN2C, CDON, CDYL2, CEACAM19, CEACAM4, CEBPD, CECR2, CELSR1, CELSR2, CEP15, CEP85L, CERS4, CFAP96, CFD, CFLAR, CHAC1, CHD7, CHRDL1, CHRFAM7A, CHRNA5, CHRNA7, CHRNB4, CHST13, CHST15, CHST2, CHST3, CHSY3, CIMAP1B, CIROZ, CLCN1, CLCN4, CLDN2, CLEC10A, CLEC12A, CLEC12B, CLEC1B, CLEC2A, CLEC4C, CLEC5A, CLEC7A, CLEC9A, CLGN, CLIP4, CLTCL1, CNBD1, CNR2, COCH, COL14A1, COL24A1, COL27A1, COL4A1, COL4A2, COL5A1, COL6A1, COL6A3, COLEC10, CORO2A, CORO2B, CORO6, COTL1, CPM, CPN2, CPNE8, CPXM1, CRB2, CRHBP, CRLF2, CRMP1, CRY1, CSF2RA, CSF3R, CST7, CTCFL, CTSC, CUEDC1, CUX2, CXCL10, CXCL2, CXCR4, CXXC5, CYBRD1, CYP2S1, CYP2U1, CYP2W1, CYP8B1, CYSLTR2, CYTH3, CYYR1, DAAM2, DAGLB, DAPK1, DBH, DBNDD1, DCBLD2, DCHS1, DCHS2, DCT, DDIT4L, DENND1B, DENND2C, DENND5B, DEPDC7, DEPTOR, DGKG, DGKH, DHRS7, DHRS9, DIP2C, DIRAS1, DIRAS3, DKK1, DLG2, DLGAP3, DLL4, DMPK, DMWD, DNAH14, DNAH6, DNAJC1, DNAJC12, DNASE1L3, DOCK1, DOCK5, DOCK9, DOK1, DPP4, DPYD, DRAXIN, DTX1, DUSP5, DYDC2, E2F2, ECM2, EDNRB, EFCC1, EFEMP1, EFEMP2, EGF, EGR3, EHD2, EHD4, EIF2AK3, ELFN1, ELL2, ELN, ELOVL2, EMP2, ENAM, ENC1, ENTPD2, ENTPD7, EPB41L3, EPB41L5, EPDR1, EPHA2, EPHA7, EPHB3, EPHX2, ERBB2, ERLIN1, ESAM, ESR1, ETS1, ETS2, ETV5, ETV6, EVA1C, EVC, EVC2, EXOC6B, F12, F2R, FADS3, FAH, FAM110C, FAM111B, FAM124B, FAM13A, FAM167B, FAM169A, FAM171A1, FAM174B, FAM20C, FAM229B, FAM43A, FAM78A, FAS, FAT1, FAT4, FBLN5, FBLN7, FBXO44, FBXW10B, FBXW7, FCER1G, FCGR1A, FCGRT, FCN1, FCRL1, FCRL2, FFAR1, FGD5, FGF16, FGF17, FGF2, FGF5, FGL2, FGR, FJX1, FKBP4, FKBP9, FLNA, FLNB, FLT1, FMNL2, FMNL3, FMOD, FNDC3B, FOCAD, FOLH1, FOLR2, FOXO1, FOXO6, FRAS1, FRMD6, FRMPD1, FRRS1, FSTL4, FXYD3, FZD1, FZD10, FZD3, FZD7, FZD8, GABBR2, GAD2, GALM, GALNT12, GALNT14, GALNT3, GALNT6, GALNT9, GARNL3, GAS1, GAS2L3, GATA2, GATA3, GATA6, GBP5, GCA, GCNT1, GCSAM, GFI1, GFRA1, GFY, GGACT, GINS3, GJC1, GLB1L3, GLI2, GLI3, GLIPR1, GLIPR2, GLUL, GNA15, GNAT1, GNAZ, GNG12, GNPDA1, GOLIM4, GP5, GPA33, GPC1, GPR12, GPR141, GPR162, GPR174, GPR176, GPR55, GPR63, GPRC5B, GPRIN1, GPSM1, GRAMD4, GRID2IP, GRIK1, GRIN2A, GRK5, GRM2, GSN, GSTA4, GXYLT2, HABP4, HAPLN2, HAVCR1, HAVCR2, HBEGF, HBS1L, HDAC11, HDC, HECW1, HEY2, HGF, HGSNAT, HHIP, HMGA2, HMHB1, HMX2, HMX3, HOMER1, HOMER2, HOPX, HPCAL4, HPGDS, HPN, HPS4, HRH4, HRK, HS3ST1, HS3ST3B1, HS3ST4, HS6ST2, HSF2BP, HSH2D, HTRA3, HUNK, HVCN1, HYAL3, ICA1, ID1, ID3, IFI44L, IFNLR1, IGFBP4, IGFBP7, IGLL1, IGLL5, IGSF22, IGSF3, IKZF3, IL12B, IL12RB2, IL18, IL18R1, IL1B, IL1R1, IL1RAP, IL21R, IL2RA, IL33R, IL36A, IL6R, IL7R, ILDR2, IMPA2, INHBB, INO80C, INPP1, INPP5J, INSR, IRF5, IRS1, IRS2, IRX2, ISG20, ISM2, ITGA2B, ITGAM, ITGAV, ITGAX, ITIH1, ITIH3, ITM2A, ITPR3, ITPRIPL2, JMY, JPH1, JPH2, KANK2, KCNA3, KCNA5, KCNC3, KCNG1, KCNH4, KCNJ16, KCNK10, KCNK3, KCNS3, KCTD1, KCTD12, KCTD15, KDM5B, KHDRBS3, KIAA1217, KIF13A, KIF19, KIF26A, KIF26B, KIFC3, KIT, KLF11, KLF12, KLF4, KLHL14, KLHL2, KLHL25, KLK1, KLRF2, KRT18, KRT24, KRT27, KSR2, KYNU, L3MBTL4, LAMA5, LAMB4, LBH, LBX2, LCT, LDB2, LDB3, LDOC1, LGALS1, LGALS12, LGALS2, LGALS3, LGI4, LGR5, LHFPL2, LHX6, LIAT1, LILRB1, LIMA1, LINGO2, LINGO3, LINGO4, LMNA, LNP1, LOX, LOXHD1, LOXL3, LPAR4, LPAR5, LPL, LRFN2, LRFN3, LRIG1, LRP12, LRP2BP, LRRC14B, LRRC20, LRRC32, LRRC3B, LRRC66, LSAMP, LTBP3, LY9, LYPD5, LYVE1, LYZ, LZTS1, M1AP, MACC1, MAGI1, MAGI3, MAL, MAN1A1, MAN1C1, MAP1A, MAP2, MAP3K8, MAP3K9, MAP7, MAST4, MATN1, MATN3, MCF2L2, MCTP1, MCTP2, MDFI, MDM2, ME1, MECOM, MGAT3, MGAT5B, MGLL, MICAL2, MID1, MID2, MINPP1, MLIP, MLLT3, MMP14, MMP16, MMRN1, MN1, MORC4, MPEG1, MPO, MPPED2, MPV17L, MPZ, MPZL2, MREG, MS4A1, MS4A2, MS4A6A, MSGN1, MSH6, MSR1, MSRB1, MSRB3, MSTN, MSX1, MT1F, MT1G, MT1X, MTUS2, MTX2, MUC1, MUC4, MYCL, MYCN, MYH10, MYO10, MYO16, MYO1E, MYO1F, MYO3A, MYO5B, MYO7A, MYOF, MYOZ3, MYRF, MYRIP, MYT1, N4BP3, NABP1, NACC2, NANOS3, NAT16, NAV2, NCEH1, NCF1, NCKAP5, NDN, NDRG4, NECAP2, NEGR1, NEK11, NELL1, NEO1, NES, NET1, NETO1, NEUROG3, NFAM1, NFASC, NFE2, NHERF2, NHSL2, NHSL3, NINL, NKAIN2, NLGN4X, NMNAT3, NMT2, NOL4, NOS1AP, NOS2, NOTCH3, NPAS2, NPDC1, NPM2, NPPC, NPR3, NPY, NR1I2, NR1I3, NR3C2, NR4A1, NR4A2, NR5A2, NRG3, NRGN, NRN1, NRP2, NRXN2, NRXN3, NSUN7, NT5DC2, NTNG1, NTSR1, NUGGC, NYAP1, NYNRIN, ODF2L, OLAH, OLFML2A, OR13A1, OR2C1, OR2T8, OR7A5, OR7C1, OR8D4, OSCAR, OSR2, P2RY1, P2RY13, P2RY2, P4HA2, PACSIN1, PACSIN3, PANX2, PAPSS2, PARD3, PARVB, PASD1, PBX3, PCBD1, PCBP4, PCDH12, PCDH18, PCDH8, PCDH9, PCOLCE, PCP4L1, PCSK6, PDE3A, PDE6B, PDE6G, PDE6H, PDE9A, PDGFA, PDGFD, PDGFRB, PDK4, PDLIM5, PEBP4, PEG10, PEX11A, PFKFB2, PGPEP1, PI16, PIP4K2A, PITPNM2, PKDCC, PKDREJ, PLA2G2C, PLA2R1, PLAG1, PLAU, PLCB4, PLCXD2, PLD5, PLEK, PLEKHA4, PLEKHH2, PLXNA2, PLXNA4, PLXNB1, PMFBP1, POPDC1, POPDC3, POU2AF3, POU3F3, PPARD, PPIC, PPM1E, PPM1H, PPP1R3G, PPP2R2C, PRAM1, PRDM8, PRKAR2B, PRKCQ, PRKG1, PRKG2, PRMT8, PROC, PROM1, PROX1, PROZ, PRR5L, PRRG1, PRRG4, PRRT4, PRSS57, PRUNE2, PSAT1, PSD3, PSG3, PTAFR, PTCH1, PTGER2, PTGFRN, PTGIS, PTP4A3, PTPN13, PTPN22, PTPN7, PTPRD, PTPRF, PTPRG, PTPRK, PTPRM, PVR, PWWP2B, PYGL, PYHIN1, QRSL1, RAB11FIP4, RAB17, RAB19, RAB23, RAB27B, RAB30, RAB31, RAB37, RAB3B, RAB3D, RAB44, RAI1, RALGPS2, RAMP1, RANBP3L, RAPGEF4, RAPGEF5, RASAL2, RASGEF1A, RASGRP3, RASGRP4, RASIP1, RBFOX2, RBM11, RBM38, RBMS3, RCN3, REPS2, RGS18, RGS3, RHOJ, RHOV, RHPN2, RILPL1, RIN2, RIN3, RIPPLY3, RNF144A, RNF144B, RNF157, RNF217, RNF220, RPS6KA2, RPS6KA4, RPS6KL1, RSPH1, RUFY3, RUNDC3B, RUNX2, S100A10, S100A11, S100A13, S100A14, S100B, S100Z, S1PR3, S1PR4, SACK1G, SAG, SALL2, SAMD10, SAMD11, SAMSN1, SARDH, SBK1, SCIMP, SCML1, SCML4, SCN2A, SCN3A, SDC2, SDK1, SDSL, SEL1L3, SELL, SELP, SELPLG, SEMA3F, SEMA6C, SERGEF, SERHL2, SERINC2, SERPINB1, SERPINE2, SETBP1, SEZ6L, SGCB, SGCE, SGMS2, SGSM1, SH2D4B, SH3BGRL2, SH3RF3, SHANK3, SHD, SHF, SHISA2, SHISA6, SHISA8, SIAE, SIGLEC12, SIGLEC6, SIRPB2, SIX3, SLA2, SLC16A14, SLC16A2, SLC16A3, SLC18A2, SLC19A2, SLC22A1, SLC22A12, SLC22A23, SLC24A4, SLC25A23, SLC25A27, SLC26A8, SLC26A9, SLC29A2, SLC2A8, SLC30A4, SLC35F3, SLC35G2, SLC36A1, SLC37A3, SLC41A1, SLC45A3, SLC4A3, SLC4A8, SLC52A3, SLC6A20, SLCO4A1, SLCO4C1, SLIT2, SMAD1, SMC1B, SMC6, SMO, SMPDL3A, SMPDL3B, SMTNL2, SNAP91, SNTA1, SNTB1, SNX10, SNX25, SNX7, SNX8, SOBP, SORBS2, SORT1, SPAG6, SPATS2L, SPIN4, SPINT1, SPN, SPNS3, SPP1, SPR, SPRED1, SPRY4, SPSB1, SPSB4, SPTBN5, SSBP3, ST18, ST8SIA5, STAB2, STAC2, STAG3, STARD13, STARD4, STARD8, STAT4, STC2, STEAP1B, STEAP3, STIM2, STK39, STON2, STS, STT3B, STX11, SUCLG2, SUCNR1, SULT1C4, SUN1, SUSD1, SV2B, SV2C, SVOPL, SYDE1, SYNC, SYNDIG1, SYNPO, SYT1, SYT17, TALDO1, TAT, TBC1D12, TBC1D16, TBC1D2, TBC1D2B, TBC1D4, TBC1D9, TBXAS1, TC2N, TCEA3, TCL1A, TCL1B, TCN2, TEAD2, TEC, TENM1, TENM4, TERF2, TES, TESC, TFEC, TFPI, TGFBI, TGFBR3, THEM4, THSD4, THSD7A, THSD7B, THY1, TIAM1, TIMP3, TLE1, TLE2, TLE6, TMEM100, TMEM117, TMEM125, TMEM130, TMEM150B, TMEM163, TMEM164, TMEM200C, TMEM51, TMEM54, TMEM63C, TMEM64, TMEM71, TMEM86A, TMPRSS15, TNFRSF11A, TNFRSF13B, TNFRSF13C, TNFRSF18, TNFSF11, TNFSF13B, TNFSF4, TNFSF8, TNR, TNS3, TNS4, TOX2, TP53AIP1, TP53I11, TP53I3, TPPP3, TPRG1, TPST1, TRABD2A, TREM1, TREM2, TRH, TRIM47, TRIQK, TRPC1, TRPM8, TRPV2, TSHZ2, TSPAN15, TSPAN2, TSPAN32, TSPAN5, TTC12, TTC23L, TTC39B, TTLL10, TTN, TUBAL3, TUSC1, TUSC3, TXK, TXNRD3, TYROBP, UAP1L1, UBXN10, UGT3A2, ULBP1, ULBP2, USP31, UST, VANGL2, VAV2, VCAN, VEGFA, VENTX, VIPR2, VMO1, VSIG2, VSIG4, VSNL1, VWA5A, WDFY3, WFS1, XIRP1, XKR3, XKR4, ZBTB46, ZCCHC12, ZDHHC11B, ZDHHC19, ZFPM2, ZFYVE9, ZG16B, ZKSCAN7, ZMYND15, ZNF114, ZNF185, ZNF219, ZNF287, ZNF318, ZNF385C, ZNF391, ZNF462, ZNF578, ZNF703, ZNF831, ZNF835, ZNF860, ZP2, ZSCAN20
Column: BLOOD_BLD-2023-021752-mmc2.xlsx-S7_DGEA_mult_vs_lymph-Supplemental_Table_7_Differentially_expressed_genes_between_multilineage_and_lymphoid_main_cluster

Genes (1121): A2M, AADAT, AASS, ABCA4, ABCA6, ABCA9, ABCB4, ABCD2, ABHD11, ABLIM2, ACBD7, ACKR2, ACKR3, ACOT11, ACTA2, ACVR2B, ADAM22, ADAMTS12, ADAMTS14, ADAMTS17, ADAMTS7, ADARB2, ADPRH, ADPRHL1, ADRB2, ADTRP, AEBP1, AFAP1, AFAP1L1, AGAP1, AGAP2, AGFG2, AIF1L, AJUBA, AK5, AKAP12, AKR1B1, AKR1C1, AKR1C3, AKR1E2, AKT3, ALDH2, ALDH3A2, ALDH3B1, ALDOC, ALOXE3, AMIGO1, ANGPTL1, ANGPTL2, ANKRD50, ANKS6, ANPEP, ANXA1, AOAH, APBA1, APBB1, APCDD1, APOBR, APP, ARHGAP29, ARHGAP32, ARHGAP42, ARHGEF10L, ARHGEF11, ARHGEF12, ARHGEF4, ARID3B, ARID5A, ARID5B, ARK2C, ARL4D, ARNT2, ARRB1, ASAH2B, ASAP3, ASB2, ASB9, ASPH, ASTN1, ATF5, ATP1B1, ATP7B, ATP8B4, ATP9A, ATRNL1, ATXN1, AXIN2, B3GNT5, B4GALT6, BAALC, BACH2, BATF3, BCAS4, BCL2L14, BCL7A, BDKRB2, BEST3, BGN, BIK, BIN2, BMP2, BMP2K, BMP4, BOC, BST1, BTBD3, BTG1, BTNL9, C10orf71, C11orf21, C12orf42, C14orf132, C18orf63, C1QTNF4, C1orf198, C1orf210, C2CD2, C8orf82, CA7, CACHD1, CACNA1I, CACNG8, CALML6, CALN1, CAMK2D, CAMK2N1, CAMK4, CAMSAP2, CAPN11, CAPN13, CAPSL, CARD10, CAV2, CBFA2T3, CBLC, CBLN3, CCDC170, CCDC182, CCDC73, CCIN, CCNI2, CCNO, CCR2, CCR6, CCR7, CD163, CD19, CD22, CD244, CD248, CD300C, CD300LB, CD300LF, CD33, CD38, CD4, CD58, CD84, CD9, CD96, CDC14B, CDC42BPA, CDCP1, CDH13, CDH26, CDHR3, CDIP1, CDK14, CDK6, CDKL5, CDKN2C, CDON, CDYL2, CEACAM19, CEACAM4, CEBPD, CECR2, CELSR1, CELSR2, CEP112, CEP15, CFD, CGN, CHAC1, CHD7, CHML, CHRFAM7A, CHRNA7, CHRNB4, CHST11, CHST13, CHST15, CHST3, CHSY3, CIMAP1B, CLCN1, CLCN4, CLDN2, CLDN9, CLEC10A, CLEC11A, CLEC12A, CLEC12B, CLEC1B, CLEC2L, CLEC4C, CLEC5A, CLEC7A, CLEC9A, CLGN, CLIP4, CNBD1, CNR2, COL24A1, COL27A1, COL4A1, COL4A2, COL6A3, COLEC10, CORO2A, CORO2B, COTL1, CPM, CPN2, CPNE8, CPT1C, CRB2, CRHBP, CRIM1, CRLF2, CRMP1, CRY1, CSF2RA, CSF3R, CTSC, CXCL10, CYBRD1, CYP2S1, CYP2U1, CYP8B1, CYSLTR2, CYYR1, DAPK1, DBNDD1, DCBLD2, DCHS1, DCHS2, DCLK3, DCT, DDO, DENND1B, DENND5B, DEPDC7, DEPTOR, DGKG, DGKH, DHRS7, DIP2C, DIRAS1, DIRAS3, DKK1, DLG2, DLL4, DMGDH, DMPK, DMWD, DMXL2, DNAH14, DNAH6, DNAJC1, DNAJC12, DNASE1L3, DOK1, DPEP2, DPP4, DPYD, DTX1, DUSP15, DUSP26, DUSP3, DUSP5, DYNC2H1, E2F2, EBF1, ECM2, EDA, EDN1, EFCC1, EFEMP1, EFEMP2, EFNB3, EGF, EIF2AK3, ELFN1, ELL2, ELMO1, ELN, ELOVL2, EMID1, ENAH, ENC1, EPB41L3, EPDR1, EPHA2, ERBB2, ERBB3, ERLIN1, ESAM, ESR1, ETNK2, ETS1, ETV5, EVA1C, EVC, EVC2, EXOC6B, EXPH5, EXT1, F12, FADS3, FAH, FAM169A, FAM171A1, FAM174B, FAM180B, FAM20C, FAM229B, FAM43A, FAM78A, FAS, FAT1, FBLN5, FBLN7, FBXL13, FBXO44, FBXW7, FCER1G, FCGR1A, FCRL1, FCRL2, FERMT2, FES, FEZ1, FFAR1, FGD1, FGF16, FGF17, FGF5, FGL2, FJX1, FKBP4, FLNB, FLT1, FLVCR2, FMNL2, FMNL3, FNDC3B, FOCAD, FOLH1, FOXO1, FRAS1, FRMPD1, FRRS1, FSTL4, FUCA2, FXYD3, FZD10, FZD3, FZD7, FZD8, GABBR1, GABBR2, GALM, GALNT12, GALNT3, GARNL3, GAS1, GATA2, GATA6, GBP5, GCA, GCM1, GCNT1, GFI1, GFY, GHRL, GINS3, GJC1, GLB1L3, GLI2, GLI3, GLIPR1, GLIPR2, GLUL, GNAT1, GNG12, GNPDA1, GOLGA8S, GOLIM4, GP5, GPA33, GPC3, GPC4, GPHN, GPR141, GPR162, GPR171, GPR176, GPR55, GPR63, GPRC5B, GPRC5C, GPRIN1, GPSM1, GRB7, GRID2IP, GRIK5, GRIN2A, GRIP1, GRK5, GRM2, GRN, GSN, GSTA4, GUCY2D, HABP4, HAPLN2, HAVCR2, HBEGF, HBS1L, HDC, HECW1, HESX1, HEY2, HGF, HGSNAT, HHIP, HMGA2, HMHB1, HMX2, HOMER1, HOMER2, HOOK1, HOPX, HOXB2, HOXB7, HPGDS, HPN, HPS4, HRH4, HRK, HS3ST3B1, HS3ST4, HS6ST2, HSF2BP, HSH2D, HYAL3, ICA1, ID3, IFI44L, IGFBP4, IGFBP7, IGSF22, IGSF3, IKZF3, IL10, IL12B, IL12RB1, IL18, IL18R1, IL1B, IL1RAP, IL21R, IL2RA, IL6R, IL7R, ILDR2, IMPA2, INO80C, INSR, IRF5, IRS1, IRS2, IRX2, ISG20, ISM2, ITGAM, ITGAX, ITIH1, ITIH3, ITM2A, ITPR3, JMY, JPH1, JPH2, KANK2, KCNA3, KCNAB2, KCNC3, KCNG1, KCNJ16, KCNK10, KCNK3, KCNN4, KCNS3, KCTD15, KCTD19, KDM5B, KHDRBS3, KIAA1549L, KIF13A, KIF26A, KIF26B, KIFC3, KIRREL2, KIT, KLF11, KLF12, KLF4, KLHL14, KLHL2, KLHL23, KLHL25, KLK1, KLRG2, KNDC1, KRT27, KRT86, KSR2, KYNU, L3MBTL4, LBH, LCT, LDB2, LDB3, LDOC1, LEF1, LGALS1, LGALS12, LGALS2, LGI4, LGR5, LHFPL2, LHX6, LIAT1, LILRB1, LILRB4, LIMA1, LIMS2, LMO4, LOX, LOXL2, LOXL3, LPAR4, LPAR5, LRFN2, LRFN3, LRIG1, LRP2BP, LRRC14B, LRRC20, LRRC34, LRRC63, LRRC71, LTBP3, LTBP4, LYVE1, LYZ, LZTS1, LZTS3, M1AP, MACC1, MAGEE1, MAGI1, MAGI3, MAN1A1, MAP2, MAP7, MAP9, MAPKAPK3, MAST4, MAT1A, MATN3, MCAM, MCTP1, MCTP2, MDFI, MDFIC, MDGA2, MDM2, MECOM, MEST, MEX3A, MFAP5, MGAT5B, MGLL, MICAL2, MICALL2, MID1, MID2, MIPOL1, MLC1, MLIP, MLLT3, MMP14, MN1, MORC4, MPEG1, MPO, MPV17L, MPZ, MPZL2, MREG, MRGPRD, MS4A1, MS4A6A, MS4A7, MSGN1, MSH6, MSR1, MSRB3, MSX1, MT1G, MT1X, MTUS1, MTUS2, MTX3, MUC1, MXRA7, MYCL, MYCN, MYH10, MYL9, MYO10, MYO1C, MYO1F, MYO1G, MYO3A, MYO7A, MYOF, MYOZ3, MYRIP, MYT1, NABP1, NACC2, NANOS3, NAV2, NCEH1, NCKAP5, NDRG4, NEDD4L, NEIL1, NEK11, NELL1, NEO1, NES, NET1, NETO1, NFE2, NHSL2, NHSL3, NINL, NKAIN4, NLGN4X, NMNAT3, NMT2, NMUR1, NOL4, NOS2, NOTCH2, NOTCH3, NPAS2, NPDC1, NPM2, NPPC, NPR3, NPY, NQO2, NR1I2, NR3C2, NR4A1, NR5A2, NREP, NRG3, NRGN, NRP2, NRXN2, NTNG1, NTSR1, NUCB2, NUDT4, NUP210, NXT2, NYAP1, OAS1, ODF2L, OLAH, OLFML2A, OPRK1, OR13A1, OR2C1, OR7A5, OR7C1, OSCAR, P2RY1, P2RY2, P4HA2, PACSIN3, PAIP2B, PANX2, PARD3, PARP15, PARVB, PASD1, PAX5, PCBD1, PCBP4, PCDH18, PCDH8, PCDH9, PCOLCE, PDE3A, PDE6B, PDE6H, PDE9A, PDGFA, PDGFRL, PDK4, PEG10, PFKP, PGPEP1, PHACTR1, PI16, PILRA, PIP4K2A, PITPNM2, PIWIL4, PLA2G2C, PLAG1, PLAGL1, PLAU, PLD5, PLEK, PLEKHA1, PLEKHA4, PLEKHG3, PLEKHG4B, PLEKHG6, PLEKHH2, PLOD2, PLXNB1, PLXNC1, PMFBP1, PNKD, POMGNT2, PON1, POPDC1, POPDC3, POU2AF3, PPARD, PPIC, PPM1H, PPP1R16B, PPP1R1B, PPP1R9A, PPP2R2C, PRAM1, PRDM8, PRKCG, PRKCQ, PRKG2, PRMT8, PROC, PROM1, PROX1, PRPS2, PRR15, PRR5L, PRRG1, PRRG4, PRSS57, PSAT1, PSD3, PSG3, PTCH1, PTGER2, PTGER4, PTP4A3, PTPN13, PTPN22, PTPN7, PTPRD, PTPRF, PTPRG, PTPRK, PVR, PWWP2B, PYGL, QRSL1, RAB11FIP1, RAB11FIP4, RAB11FIP5, RAB15, RAB17, RAB19, RAB30, RAB31, RAB37, RAB3B, RAB3D, RAB44, RALGPS2, RAMP1, RAPGEF4, RAPGEF5, RASAL2, RASGEF1A, RASGRP4, RASIP1, RBFOX2, RBM11, RBM38, RBMS3, RCN3, RDH10, REM2, RFX2, RGL1, RGMB, RGS18, RGS3, RHOJ, RHOV, RHPN2, RIC3, RILPL1, RIN2, RIN3, RNASE1, RNASE6, RNF144A, RNF150, RNF220, RPS6KA2, RPS6KA4, RPS6KL1, RSPH1, RUNX2, S100A10, S100A11, S100A13, S100A14, S100A4, S100B, S100Z, S1PR3, SACK1G, SALL2, SAMD13, SAMHD1, SAMSN1, SBK1, SCD, SCML1, SCML4, SCN2A, SCN4B, SDC2, SDSL, SEC11C, SEL1L3, SELL, SELPLG, SEMA3F, SEMA4A, SEMA4F, SEMA6C, SERGEF, SERHL2, SERPINB1, SETBP1, SEZ6L, SEZ6L2, SFRP4, SGCB, SGCE, SH2D4B, SHISA2, SHISA8, SHROOM4, SIGLEC1, SIGLEC12, SIGLEC14, SIGLEC6, SIRPB2, SIX3, SLA2, SLAIN1, SLC12A5, SLC16A14, SLC16A2, SLC16A3, SLC16A5, SLC16A9, SLC19A2, SLC22A12, SLC22A23, SLC25A27, SLC25A4, SLC26A8, SLC26A9, SLC29A1, SLC29A2, SLC2A8, SLC30A4, SLC35F2, SLC35F3, SLC35G2, SLC36A1, SLC37A3, SLC41A1, SLC45A3, SLC4A3, SLC4A8, SLC6A13, SLC6A20, SLC6A7, SLCO4A1, SLIT2, SMAD7, SMC1B, SMC6, SMO, SMTNL2, SNAI3, SNAP91, SNTA1, SNTB1, SNX10, SNX25, SNX7, SNX8, SORBS1, SORL1, SPAG6, SPARC, SPATS2L, SPIN4, SPN, SPNS2, SPNS3, SPOCK2, SPRED1, SPRY4, SPSB1, SPSB4, SSBP3, ST18, ST3GAL4, ST6GALNAC2, ST8SIA5, STAC2, STAG3, STAMBPL1, STAR, STAT4, STC2, STEAP1B, STEAP3, STIM2, STK31, STON2, STX11, STXBP1, STXBP5, SUCNR1, SUSD1, SV2B, SV2C, SVIL, SVOPL, SYNC, SYNDIG1, SYT1, SYT17, TALDO1, TBC1D16, TBC1D2, TBC1D2B, TBC1D4, TBC1D9, TBX21, TBXAS1, TCL1A, TCL1B, TCN2, TEAD2, TEC, TENM4, TERF2, TES, TESC, TFEC, TGFBI, THEM4, THSD4, THSD7A, THSD7B, THY1, TIAM1, TLE1, TLE2, TLE3, TLE6, TMEM100, TMEM117, TMEM125, TMEM130, TMEM132A, TMEM144, TMEM150B, TMEM151A, TMEM163, TMEM164, TMEM200C, TMEM231, TMEM240, TMEM51, TMEM63C, TMEM64, TMEM71, TMEM86A, TMPRSS11E, TMPRSS13, TMPRSS15, TNFRSF11A, TNFRSF13C, TNFRSF1A, TNFSF11, TNFSF13B, TNFSF4, TNFSF8, TNR, TNS4, TP53AIP1, TPBGL, TPD52L1, TPK1, TPPP3, TPRG1, TPST1, TRH, TRIQK, TRPM8, TSHZ2, TSPAN15, TSPAN32, TSPAN5, TSPYL2, TTC12, TUB, TUBG2, TUSC1, TUSC3, TXNRD3, TYMP, TYROBP, UAP1L1, UBXN10, UCK2, UCN2, ULBP1, ULBP2, UMODL1, UNC13B, USP31, USP46, VAMP8, VANGL2, VCAN, VEGFA, VENTX, VIPR2, VMO1, VSIG2, VSIG4, WDFY3, WFS1, WWC1, WWTR1, XIRP1, XKR3, ZBTB46, ZC3H12B, ZC3H12C, ZC3H12D, ZCCHC12, ZCCHC2, ZDBF2, ZFP37, ZFPM2, ZFYVE9, ZG16B, ZNF185, ZNF219, ZNF287, ZNF318, ZNF354C, ZNF385C, ZNF454, ZNF462, ZNF662, ZNF703, ZNF793, ZNF831, ZNF835, ZNF853, ZNF860, ZP2, ZPBP, ZYX
Column: BLOOD_BLD-2023-021752-mmc2.xlsx-S8_DGEA_delHBS1L-Supplemental_Table_8_Differentially_expressed_genes_between_delHBS1L_and_all_other_subcluster

Paper: PMC11033585 (part 1 of 2)
